Paper: PMC9791785
Gene lists read by software from the paper's tables and supplementary files (Rummagene). Names were converted to human gene symbols, whatever the organism studied; row order is not kept.

Column: 40824_2022_323_MOESM8_ESM.docx-0-Genes
Caption: extracted to detect the expression levels of adhesion-related genes FAK, Plectin, ITG β1 (Table S**2**)  Additional file 8: Table S2. Primer used in the RT-qPCR assays
Genes (12): PTEN, SMAD7, PDK1, DLG5, PIK3CB, PIK3CA, AKT1, PTK2, AKT2, CDH1, GAPDH, BMPR2
